Paper: PMC9632209
Gene lists read by software from the paper's tables and supplementary files (Rummagene). Names were converted to human gene symbols, whatever the organism studied; row order is not kept.

Column: FSN3-10-3749-s001.docx-0-Gene
Caption: synthesized by Sangon Biotech. The primer sequences of target genes are shown in Table **S1**  Appendix S1  Click here for additional data file
Genes (19): CASR FOXO1 FOXO3 GRM7 IL10 IL2 MUC2 RPS6KB1 SLC1A1 SLC1A3 SLC1A4 SLC38A1 SLC38A2 SLC38A9 SLC3A2 SLC7A1 SLC7A10 SLC7A5 TJP1

Column: FSN3-10-3749-s001.docx-3-Items
Caption: synthesized by Sangon Biotech. The primer sequences of target genes are shown in Table **S1**  Appendix S1  Click here for additional data file
Genes (12): CASR GRM7 SLC1A1 SLC1A3 SLC1A4 SLC38A1 SLC38A2 SLC38A9 SLC3A2 SLC7A1 SLC7A10 SLC7A5
